Paper: PMC8336134
Gene lists read by software from the paper's tables and supplementary files (Rummagene). Names were converted to human gene symbols, whatever the organism studied; row order is not kept.

Column: rmdopen-2021-001726.nxml--Concentrations_pg_mL
Caption: was used to assess the concentrations of 40 cytokines in patients and control subjects (**table 1**)  Serum cytokine concentrations among patients with Modic change (MC1), MC2 and healthy controlsP valuesCytokineIL-1βIL-2IL-4IL-6IL-8IL-10IL-16IFN-γTNF-αMIFGM-CSFCCL1CCL2CCL3CCL7CCL8CCL11CCL13CCL15CCL17CCL19CCL20CCL21CCL22CCL23CCL24CCL25CCL26CCL27CXCL1CXCL2CXCL6CXCL9CXCL10CXCL11CXCL12CXCL13CXCL16CX3CL1
Genes (33): CCL1 CCL11 CCL13 CCL15 CCL17 CCL19 CCL2 CCL20 CCL21 CCL22 CCL23 CCL24 CCL25 CCL26 CCL27 CCL3 CCL7 CCL8 CX3CL1 CXCL1 CXCL10 CXCL11 CXCL12 CXCL13 CXCL16 CXCL2 CXCL6 CXCL9 IL10 IL2 IL4 IL6 MIF
